Paper: PMC11300967
Gene lists read by software from the paper's tables and supplementary files (Rummagene). Names were converted to human gene symbols, whatever the organism studied; row order is not kept.

Column: bjgpopen-8-0190.nxml-Table_1-Unnamed_0
Genes (5): GP2 GTPBP1 GP6 CD36 GP5
